Paper: PMC7118906
Source: Rummagene, which extracts columns of genes from supplementary tables. Genes are given as human symbols even where the study used another organism, and not in the table's order.

Column: Table_1.docx-0-Gene_name
Caption: this in the following experiments, for more explanation of the figure, see the legend (**Table S1**)  Click here for additional data file
Genes (35): ACSS1 ACSS2 ADH5 ADPGK ALDH1A3 ALDH1B1 ALDH2 ALDH3B1 ALDH7A1 ALDOA ALDOC DLAT DLD ENO2 G6PC3 GAPDH GPI HK1 HK2 LDHA PCK2 PDHA1 PDHB PFKFB1 PFKFB2 PFKL PFKM PFKP PGAM1 PGK1 PGM1 PGM2 PGM2L1 PKM TPI1
